Paper: PMC7519006
Gene lists read by software from the paper's tables and supplementary files (Rummagene). Names were converted to human gene symbols, whatever the organism studied; row order is not kept.

Column: 395_2020_821_MOESM5_ESM.docx-3-Gene_names
Caption: Supplementary file5 (DOCX 32 kb)
Genes (6): TPT1 NEU1 NEU3 GJA1 HPRT1 NPPA
